Source: Rummagene, which extracts columns of genes from supplementary tables. Genes are given as human symbols even where the study used another organism, and not in the table's order.

Genes (2262): AAMP, AAR2, AARS1, ABCD3, ABCE1, ABCF1, ABCF2, ABCF3, ABHD10, ABI1, ABI2, ABLIM1, ABRAXAS2, ABT1, ABTB1, ACACA, ACACB, ACAD8, ACAD9, ACADM, ACADSB, ACADVL, ACAT1, ACAT2, ACBD3, ACIN1, ACLY, ACOT7, ACOT9, ACP1, ACSF3, ACTC1, ACTG1, ACTN1, ACTN4, ACTR1A, ACTR2, ACTR3, ACTR6, ADAR, ADH5, ADNP, ADRM1, ADSL, AFDN, AGGF1, AHCY, AHCYL1, AHNAK, AHSA1, AHSG, AIFM1, AIP, AJUBA, AKAP12, AKAP8, AKAP8L, AKIRIN2, AKT3, ALB, ALDH18A1, ALDH1A3, ALDOA, ALYREF, AMN1, ANAPC1, ANAPC10, ANAPC2, ANAPC4, ANAPC5, ANAPC7, ANGEL1, ANKFY1, ANKRD17, ANKRD28, ANKRD50, ANKRD52, ANKRD54, ANP32A, ANP32B, ANP32E, ANXA1, ANXA11, ANXA2, ANXA3, ANXA4, ANXA5, ANXA6, ANXA7, AP1B1, AP1G1, AP1M2, AP2A1, AP2B1, AP2M1, AP3B1, AP3D1, AP3S1, APBA3, APBB1, APBB2, APEH, APEX1, API5, APLP2, APOBEC3C, APOBEC3F, APP, AQR, ARCN1, AREG, ARF1, ARF4, ARF5, ARFGAP1, ARGLU1, ARHGAP12, ARHGAP18, ARHGAP27, ARHGAP4, ARHGDIA, ARHGEF1, ARHGEF10, ARHGEF2, ARHGEF35, ARHGEF7, ARID3A, ARIH1, ARIH2, ARL2, ARMCX3, ARPC1B, ARPC2, ARPC4, ARPC5, ARPP19, ASCC1, ASCC2, ASCC3, ASF1A, ASMTL, ASNS, ASPH, ASPSCR1, ATAD1, ATAD3A, ATE1, ATG3, ATP1A1, ATP2A2, ATP2B1, ATP5F1A, ATP5F1B, ATP5F1C, ATP5MK, ATP6V1A, ATPAF2, ATXN10, ATXN2L, AVEN, B3GAT3, BABAM1, BABAM2, BAG2, BAG3, BAG4, BAIAP2, BAIAP2L1, BANF1, BAZ1B, BCCIP, BCKDHA, BCKDHB, BCKDK, BCL10, BCLAF1, BID, BIN3, BMS1, BOLA2, BOP1, BRAP, BRCC3, BRD2, BRIX1, BSDC1, BSG, BTF3, BTF3L4, BUB3, BUD13, BUD23, BYSL, BZW1, C11orf98, C12orf57, C19orf33, C19orf53, C1QBP, C1orf35, C5orf15, C5orf22, C5orf24, C8orf33, CACTIN, CACYBP, CAD, CALM1, CALR, CALU, CAMK2D, CAND1, CANX, CAP1, CAPN1, CAPN2, CAPNS1, CAPRIN1, CAPZA1, CAPZA2, CAPZB, CARM1, CARS1, CASC3, CASK, CAV1, CAVIN1, CBLL1, CBX1, CBX3, CBX5, CBX8, CCAR1, CCAR2, CCDC12, CCDC124, CCDC137, CCDC43, CCDC47, CCDC59, CCDC6, CCDC86, CCDC9, CCDC97, CCNT1, CCT2, CCT3, CCT4, CCT5, CCT6A, CCT7, CCT8, CD2BP2, CD44, CD81, CD9, CDC123, CDC16, CDC23, CDC27, CDC34, CDC37, CDC42, CDC5L, CDC73, CDCP1, CDH1, CDH3, CDK1, CDK11B, CDK5RAP3, CDK7, CDK9, CDKN1A, CDV3, CEBPB, CEBPZ, CEP170, CERT1, CFDP1, CFL1, CGGBP1, CHAMP1, CHCHD4, CHD1, CHD4, CHERP, CHLSN, CHMP1A, CHMP4B, CHORDC1, CHST6, CHTF18, CHTF8, CHTOP, CIAO1, CIAO2A, CIAO2B, CIAPIN1, CIRBP, CKAP4, CKAP5, CKB, CLIC1, CLIC4, CLIP1, CLNS1A, CLP1, CLPX, CLTC, CMAS, CMSS1, CNBP, CNN2, CNN3, CNPY2, COLGALT1, COPA, COPB1, COPB2, COPE, COPG1, COPG2, COPRS, COPS2, COPS3, COPS4, COPS5, COPS6, COPS7A, COPS7B, COPS8, COPS9, COPZ1, CORO1B, CORO1C, COTL1, COX4I1, COX5A, COX5B, COX6B1, COX6C, COX7A2L, COXFA4, CPD, CPNE1, CPNE3, CPNE7, CPOX, CPSF1, CPSF2, CPSF3, CPSF4, CPSF6, CPSF7, CPVL, CRBN, CRKL, CRNKL1, CRTAP, CSDE1, CSE1L, CSNK1A1, CSNK2A1, CSNK2A2, CSNK2B, CSPG4, CSPG5, CSRP1, CSTB, CSTF1, CTBP2, CTCF, CTDP1, CTDSPL2, CTNNA1, CTNNB1, CTNNBL1, CTNND1, CTPS1, CTPS2, CTR9, CTSB, CTSC, CTSD, CTSL, CTSZ, CTTN, CTU1, CTU2, CUEDC1, CUL1, CUL2, CUL3, CUL4B, CUL7, CUL9, CWC22, CWC27, CWF19L1, CYC1, CYFIP1, CYFIP2, DAG1, DAP3, DARS1, DAZAP1, DBN1, DBNL, DBR1, DBT, DCAF1, DCAF13, DCAF16, DCAF7, DCAF8, DCD, DCK, DCTN1, DCTN2, DCTPP1, DCUN1D5, DDB1, DDB2, DDHD1, DDI2, DDOST, DDRGK1, DDX1, DDX10, DDX17, DDX18, DDX19A, DDX21, DDX23, DDX24, DDX27, DDX28, DDX39A, DDX39B, DDX3X, DDX3Y, DDX41, DDX42, DDX46, DDX47, DDX49, DDX5, DDX52, DDX54, DDX55, DDX56, DDX6, DEK, DFFA, DHPS, DHX15, DHX16, DHX29, DHX30, DHX32, DHX36, DHX37, DHX38, DHX57, DHX8, DHX9, DIABLO, DICER1, DIMT1, DIS3, DKC1, DLD, DLG1, DLST, DNAJA1, DNAJA2, DNAJA3, DNAJA4, DNAJB1, DNAJB11, DNAJB6, DNAJC10, DNAJC21, DNAJC3, DNAJC7, DNAJC8, DNAJC9, DNASE2, DNM2, DNMBP, DNMT1, DPP7, DPP9, DPY30, DPYSL2, DR1, DRAP1, DRG1, DRG2, DSC2, DSCC1, DSG2, DSP, DSTN, DUS2, DVL2, DYNC1I2, DYNLL1, EAPP, EARS2, EBNA1BP2, EDF1, EEF1A1, EEF1A2, EEF1B2, EEF1D, EEF1G, EEF2, EEF2K, EFHD2, EFTUD2, EIF1, EIF1AX, EIF2AK2, EIF2AK4, EIF2B1, EIF2B2, EIF2B4, EIF2B5, EIF2S1, EIF2S2, EIF2S3, EIF3A, EIF3B, EIF3C, EIF3D, EIF3E, EIF3F, EIF3G, EIF3H, EIF3I, EIF3J, EIF3K, EIF3L, EIF3M, EIF4A1, EIF4A2, EIF4A3, EIF4B, EIF4E, EIF4G1, EIF4G2, EIF4H, EIF5, EIF5A, EIF5B, EIF6, ELAC2, ELAVL1, ELFN1, ELFN2, ELOA, ELOB, ELOC, ELP1, ELP2, ELP3, ELP4, EMD, EMG1, EML2, EML4, ENO1, ENO2, EPB41L2, EPCAM, EPHA2, EPPK1, EPRS1, EPS8L2, ERAL1, ERBIN, ERCC2, ERCC3, ERCC6L, ERCC8, EREG, ERH, ERI1, ERO1A, ERP29, ERP44, ERRFI1, ESRP1, ETF1, ETFB, ETV4, EWSR1, EXOG, EXOSC1, EXOSC10, EXOSC2, EXOSC3, EXOSC4, EXOSC5, EXOSC6, EXOSC7, EXOSC8, EXOSC9, EZR, FABP5, FAF1, FAF2, FAM120A, FAM120B, FAM169A, FAM91A1, FARSB, FASN, FASTKD2, FASTKD4, FAT1, FAU, FBL, FBXO11, FBXO2, FBXO22, FBXO3, FBXO30, FBXO7, FDPS, FEN1, FH, FHL3, FIP1L1, FKBP10, FKBP1A, FKBP4, FKBP5, FKBP9, FLII, FLNA, FLNB, FLNC, FLYWCH2, FMC1, FMR1, FNBP1, FNBP1L, FNBP4, FOCAD, FOSL1, FRG1, FRYL, FSCN1, FTH1, FTO, FTSJ1, FTSJ3, FUBP1, FUBP3, FUS, FXR1, FXR2, G3BP1, G3BP2, G6PD, GAA, GALE, GALNT2, GANAB, GAPDH, GAPVD1, GAR1, GARS1, GART, GATAD2A, GATAD2B, GBE1, GCLM, GCN1, GCSH, GDA, GDF15, GDI2, GEMIN5, GET3, GFM1, GFM2, GFPT1, GGH, GIGYF2, GIT1, GLA, GLCE, GLG1, GLO1, GLRX3, GLS, GLUD1, GLUL, GMPS, GNAI2, GNB2, GNL1, GNL3, GOLGA2, GOLIM4, GOLM1, GOLM2, GOPC, GOT1, GPC1, GPC6, GPD2, GPI, GPKOW, GPN1, GPN3, GPRASP2, GPS1, GRB2, GRSF1, GRWD1, GSN, GSPT1, GSR, GSTP1, GTF2A1, GTF2A2, GTF2B, GTF2E1, GTF2E2, GTF2F1, GTF2F2, GTF2I, GTF3C1, GTF3C3, GTF3C4, GTF3C5, GTPBP1, GTPBP10, GTPBP2, GTPBP4, GTSF1, H1-0, H1-10, H1-2, H1-4, H2AC18, H2AC4, H2AX, H2AZ1, H2BC12L, H2BC13, H2BC14, H2BC15, H2BC18, H2BC26, H2BC5, H3-3A, H3-7, H3C1, H3C15, H4C1, HACD3, HADHA, HADHB, HARS1, HAT1, HBA2, HBS1L, HDAC1, HDAC2, HDAC6, HDGF, HDGFL2, HDHD5, HDLBP, HEATR3, HECTD1, HECTD3, HEXA, HEXB, HEXIM1, HGH1, HGS, HINT1, HK2, HLA-A, HLA-C, HMGA1, HMGA2, HMGB1, HMGB2, HMGB3, HMGN1, HMGN2, HNRNPA0, HNRNPA1, HNRNPA2B1, HNRNPA3, HNRNPAB, HNRNPC, HNRNPD, HNRNPDL, HNRNPF, HNRNPH1, HNRNPH2, HNRNPH3, HNRNPK, HNRNPL, HNRNPLL, HNRNPM, HNRNPR, HNRNPU, HNRNPUL1, HNRNPUL2, HOMEZ, HOXB9, HP1BP3, HPRT1, HS2ST1, HSD17B10, HSP90AA1, HSP90AB1, HSP90B1, HSPA1A, HSPA4, HSPA4L, HSPA5, HSPA8, HSPA9, HSPB1, HSPD1, HSPE1, HSPH1, HTATSF1, HUWE1, HYOU1, IARS1, IARS2, IBTK, IDE, IDH1, IDH3B, IFIT5, IGBP1, IGF2BP2, IGF2BP3, IGF2R, IK, ILF2, ILF3, ILK, ILKAP, IMP3, IMP4, IMPACT, IMPDH1, IMPDH2, INPP5F, INPP5K, IPO11, IPO4, IPO5, IPO7, IPO9, IQGAP1, IQGAP3, IRS1, ISCU, IST1, ITCH, ITGA3, ITGA6, ITGB1, ITGB4, ITPKC, ITPRID2, IVD, IVNS1ABP, IWS1, JPH2, JPT1, JUNB, JUP, KARS1, KBTBD4, KCTD17, KCTD5, KDM2A, KDM4A, KHDRBS1, KHDRBS3, KHSRP, KIF1C, KIF2A, KIF3A, KIF3B, KIF4A, KIF5B, KIFAP3, KIFBP, KLC1, KLC2, KLHL18, KLHL27, KNOP1, KPNA1, KPNA2, KPNA3, KPNA4, KPNA6, KPNB1, KRI1, KRR1, KRT1, KRT10, KRT14, KRT18, KRT19, KRT2, KRT5, KRT6A, KRT8, KRT9, L3MBTL3, LANCL1, LANCL2, LARP1, LARP1B, LARP4, LARP4B, LARP7, LARS1, LASP1, LDHA, LDHB, LEKR1, LENG8, LEO1, LEPR, LGALS1, LGALS3, LGALS3BP, LIG3, LIMA1, LIMD1, LIN7C, LLGL2, LLPH, LMNA, LONP1, LPP, LRBA, LRP1B, LRPPRC, LRRC1, LRRC47, LRRC59, LRRFIP1, LRWD1, LSG1, LSM14A, LSM2, LSM3, LSM4, LSM6, LSM7, LSM8, LSR, LTV1, LUC7L2, LUC7L3, LYAR, LYRM4, MACROH2A1, MACROH2A2, MAF1, MAGEB2, MAGED2, MAGI1, MAGOH, MAK16, MALSU1, MALT1, MAN1A1, MAN1B1, MAN2A1, MANF, MAP4, MAP4K4, MAP7, MAPK1, MAPK14, MAPKAPK2, MAPRE1, MAPRE2, MAPRE3, MARS1, MAT2A, MAT2B, MATR3, MBD1, MCCC1, MCCC2, MCM2, MCM3, MCM4, MCM5, MCM6, MCM7, MCMBP, MDC1, MDH1, MDH2, ME2, MEPCE, MET, METAP1, METAP2, METTL1, METTL13, METTL15, METTL16, METTL3, MEX3C, MFAP1, MFAP2, MICAL3, MID1IP1, MIEF1, MIF, MINDY3, MKRN2, MMS19, MMUT, MOB4, MORC3, MORF4L2, MOV10, MPHOSPH10, MPHOSPH6, MPLKIP, MRM1, MRM3, MRPL1, MRPL10, MRPL11, MRPL12, MRPL13, MRPL14, MRPL15, MRPL17, MRPL18, MRPL19, MRPL2, MRPL20, MRPL21, MRPL22, MRPL23, MRPL24, MRPL28, MRPL3, MRPL34, MRPL37, MRPL38, MRPL39, MRPL4, MRPL43, MRPL44, MRPL45, MRPL47, MRPL49, MRPL50, MRPL53, MRPL54, MRPL57, MRPL58, MRPL9, MRPS10, MRPS11, MRPS12, MRPS14, MRPS15, MRPS16, MRPS17, MRPS18B, MRPS2, MRPS21, MRPS22, MRPS23, MRPS24, MRPS25, MRPS26, MRPS27, MRPS28, MRPS30, MRPS31, MRPS33, MRPS34, MRPS35, MRPS5, MRPS6, MRPS7, MRPS9, MRTO4, MSH2, MSH6, MSI2, MSN, MT-CO2, MT-CYB, MTA1, MTA2, MTA3, MTAP, MTDH, MTERF4, MTHFD1, MTHFD1L, MTHFD2, MTHFR, MTIF2, MTREX, MVP, MYBBP1A, MYH9, MYL12B, MYL6, MYO1B, MYO1C, MYO1E, MYO5B, NAA10, NAA15, NAA30, NAA35, NAB2, NACA, NACC1, NAE1, NAGK, NAP1L1, NAP1L4, NAP1L5, NAPG, NARS1, NARS2, NASP, NAT10, NCBP1, NCBP2, NCBP3, NCKAP1, NDE1, NDRG1, NDUFAB1, NDUFB9, NDUFS1, NDUFS3, NEDD4, NEDD4L, NEDD8, NEK9, NELFA, NELFB, NELFCD, NELFE, NEMF, NFIC, NFKB2, NFS1, NHERF1, NHLRC2, NHP2, NIBAN2, NIFK, NIP7, NIPSNAP1, NISCH, NKAP, NKRF, NLE1, NLRP2, NMD3, NME1, NME2, NME3, NMT1, NOA1, NOAZFP, NOB1, NOC2L, NOC3L, NOL3, NOL7, NOLC1, NOM1, NONO, NOP10, NOP16, NOP2, NOP56, NOP58, NOP9, NOSIP, NPC2, NPEPPS, NPLOC4, NPM1, NPM3, NQO1, NRDC, NRP1, NSF, NSFL1C, NSRP1, NSUN2, NSUN4, NSUN5, NT5C2, NT5DC2, NT5E, NTHL1, NUB1, NUCKS1, NUCLEOLIN, NUDC, NUDCD1, NUDCD2, NUDT21, NUDT5, NUMA1, NUP155, NUP37, NXF1, NXN, NXT2, OCLN, OGA, OGDH, OGFOD1, OGFR, OLA1, OSBP, OSBPL3, OTUB1, OTUD6B, OXSM, P3H1, P3H3, P3H4, P4HA1, P4HA2, P4HB, PA2G4, PABIR2, PABPC1, PABPC4, PABPN1, PACSIN1, PACSIN2, PACSIN3, PAF1, PAFAH1B1, PAICS, PAIP1, PAK1IP1, PAK4, PALLD, PANK4, PAPSS1, PARD3, PARK7, PARN, PARP1, PARP12, PARP4, PARS2, PARVA, PATL1, PAXX, PBK, PC, PCBD1, PCBP1, PCBP2, PCCA, PCCB, PCDH1, PCID2, PCLO, PCMT1, PCNA, PCNP, PCYT1A, PDAP1, PDCD10, PDCD11, PDCD2L, PDCD4, PDCD5, PDCD6, PDCD6IP, PDCL, PDE12, PDHA1, PDHB, PDIA3, PDIA4, PDIA5, PDIA6, PDLIM1, PDLIM5, PDLIM7, PDP1, PDP2, PDPR, PDS5A, PEBP1, PELO, PES1, PEX14, PFDN1, PFDN2, PFDN4, PFDN5, PFDN6, PFKFB2, PFKL, PFKM, PFKP, PFN1, PFN2, PGAM1, PGAM5, PGK1, PHACTR2, PHAX, PHB1, PHB2, PHC2, PHF2, PHF5A, PHF6, PHGDH, PHLDA2, PHLDB2, PIK3AP1, PITHD1, PJA2, PKM, PKN2, PKP2, PKP3, PLAA, PLCB3, PLD3, PLEC, PLEKHM2, PLIN3, PLOD1, PLOD3, PLPBP, PLPP2, PLRG1, PLXNB1, PM20D2, PMPCA, PMPCB, PNO1, PNPLA6, PNPT1, POLA1, POLA2, POLD2, POLE, POLE3, POLR1A, POLR1B, POLR1C, POLR1D, POLR1E, POLR1G, POLR2A, POLR2B, POLR2C, POLR2D, POLR2E, POLR2F, POLR2G, POLR2H, POLR2I, POLR2J, POLR2L, POLR2M, POLR3A, POLR3B, POLR3C, POLR3E, POLR3F, POLR3G, POLR3H, POMP, POP1, POP4, POP7, PPA1, PPAN, PPAT, PPIA, PPIB, PPID, PPIE, PPIH, PPIL4, PPIP5K2, PPM1G, PPME1, PPP1CA, PPP1CB, PPP1R12A, PPP1R13L, PPP1R9B, PPP2CA, PPP2CB, PPP2R1A, PPP2R2A, PPP2R5A, PPP2R5E, PPP3CA, PPP4C, PPP4R1, PPP4R2, PPP4R3A, PPP4R3B, PPP5C, PPP6C, PPP6R1, PPP6R2, PPP6R3, PQBP1, PRDX1, PRDX2, PRDX3, PRDX4, PRDX5, PRDX6, PRIM1, PRIM2, PRKAG1, PRKCSH, PRKDC, PRKRA, PRMT1, PRMT2, PRMT3, PRMT5, PRNP, PRP4K, PRPF19, PRPF3, PRPF31, PRPF38A, PRPF39, PRPF4, PRPF40A, PRPF6, PRPF8, PRRC2A, PRRC2C, PSAP, PSAT1, PSIP1, PSMA1, PSMA2, PSMA3, PSMA4, PSMA5, PSMA6, PSMA7, PSMB1, PSMB10, PSMB2, PSMB3, PSMB4, PSMB5, PSMB6, PSMB7, PSMB9, PSMC1, PSMC2, PSMC3, PSMC4, PSMC5, PSMC6, PSMD1, PSMD10, PSMD11, PSMD12, PSMD13, PSMD14, PSMD2, PSMD3, PSMD4, PSMD5, PSMD6, PSMD7, PSMD8, PSMD9, PSME1, PSME2, PSME3, PSME3IP1, PSME4, PSMF1, PSMG1, PSMG2, PSPC1, PTBP1, PTBP3, PTCD1, PTCD3, PTGES3, PTGFRN, PTK2, PTK7, PTMA, PTMS, PTPN1, PTPN11, PTPN2, PTPN3, PUF60, PUM2, PURA, PURB, PUS1, PUS7, PWP1, PWP2, PXN, PYCR1, PYGB, PYGL, PYM1, QPCTL, QSOX2, QTRT1, QTRT2, RAB1A, RAB3GAP1, RAB3GAP2, RAB5C, RABGGTB, RAC1, RACK1, RAD17, RAD21, RAD23A, RAD23B, RALY, RAMAC, RAN, RANBP1, RANGAP1, RAP1B, RARS1, RAVER1, RBBP4, RBBP5, RBBP7, RBCK1, RBFA, RBFOX2, RBM10, RBM14, RBM15, RBM17, RBM25, RBM26, RBM27, RBM28, RBM3, RBM33, RBM34, RBM39, RBM4, RBM45, RBM5, RBM6, RBM8A, RBMX, RBMX2, RBPJ, RBX1, RCC1, RCC1L, RCC2, RCL1, RCN1, RCN2, RDX, RECQL, REPIN1, RFC1, RFC2, RFC3, RFC4, RFC5, RHPN2, RILPL1, RIOK1, RIOK2, RIOK3, RIOX2, RMDN3, RNASET2, RNF113A, RNF123, RNF126, RNF138, RNF14, RNF181, RNF216, RNF31, RNGTT, RNH1, RNMT, RO60, RPA1, RPA2, RPA3, RPAIN, RPAP1, RPAP2, RPF2, RPL10, RPL10A, RPL11, RPL12, RPL13, RPL13A, RPL14, RPL15, RPL17, RPL18, RPL18A, RPL19, RPL21, RPL22, RPL22L1, RPL23, RPL23A, RPL24, RPL26, RPL27, RPL27A, RPL28, RPL29, RPL3, RPL30, RPL31, RPL32, RPL34, RPL35, RPL35A, RPL36, RPL36AL, RPL37A, RPL38, RPL4, RPL5, RPL6, RPL7, RPL7A, RPL7L1, RPL8, RPL9, RPLP0, RPLP1, RPLP2, RPN1, RPN2, RPP21, RPP30, RPP38, RPP40, RPRD1A, RPRD1B, RPS10, RPS11, RPS12, RPS13, RPS14, RPS15, RPS15A, RPS16, RPS17, RPS18, RPS19, RPS19BP1, RPS2, RPS20, RPS21, RPS23, RPS24, RPS25, RPS26, RPS27, RPS27A, RPS27L, RPS28, RPS29, RPS3, RPS3A, RPS4X, RPS4Y1, RPS5, RPS6, RPS6KA3, RPS7, RPS8, RPS9, RPSA, RPTOR, RPUSD2, RRBP1, RRM1, RRM2B, RRP1, RRP12, RRP15, RRP1B, RRP9, RRS1, RSL1D1, RTCB, RTF1, RTKN, RTRAF, RUVBL1, RUVBL2, RWDD1, RWDD4, S100A11, S100A13, S100A16, S100A4, S100A6, SAE1, SAFB, SAP30BP, SARNP, SARS1, SARS2, SART1, SART3, SBDS, SCARB1, SCG2, SCPEP1, SCRN1, SCYL1, SCYL3, SDAD1, SDC1, SDC4, SDCBP, SDE2, SDF2L1, SDF4, SDHA, SEC23A, SEC23B, SEC23IP, SEC24B, SEC24C, SEC24D, SEC61A1, SEC61B, SEC63, SEPSECS, SEPTIN7, SEPTIN9, SERBP1, SERPINB1, SERPINB6, SERPINB9, SERPINC1, SERPINE2, SERPINH1, SET, SETD7, SETSIP, SF1, SF3A1, SF3A2, SF3A3, SF3B1, SF3B2, SF3B3, SF3B4, SF3B5, SF3B6, SFN, SFPQ, SFSWAP, SH3GL1, SH3GLB2, SHARPIN, SHC1, SHCBP1, SHMT2, SHTN1, SIRT1, SKIC8, SKP1, SLAIN2, SLC16A1, SLC16A3, SLC1A5, SLC25A1, SLC25A10, SLC25A11, SLC25A22, SLC25A3, SLC25A5, SLC25A6, SLC39A10, SLC39A4, SLC39A6, SLC39A7, SLC3A2, SLC4A1AP, SLC7A11, SLC7A5, SLC7A6OS, SLFN14, SLFN5, SLIRP, SLTM, SMAD2, SMAD3, SMARCA5, SMARCAD1, SMARCE1, SMC1A, SMC3, SMNDC1, SMU1, SMURF2, SMYD5, SND1, SNRNP200, SNRNP40, SNRNP70, SNRPA, SNRPA1, SNRPB, SNRPB2, SNRPC, SNRPD1, SNRPD2, SNRPD3, SNRPE, SNRPF, SNRPG, SNU13, SNW1, SNX1, SNX18, SNX27, SNX33, SNX6, SNX9, SORD, SPATS2L, SPINT1, SPOUT1, SQSTM1, SRGAP1, SRI, SRP14, SRP19, SRP54, SRP68, SRP72, SRP9, SRPK1, SRPK2, SRRM1, SRRT, SRSF1, SRSF10, SRSF11, SRSF2, SRSF3, SRSF4, SRSF5, SRSF6, SRSF7, SRSF9, SSB, SSBP1, SSR1, SSR4, SSRP1, SSU72, ST13, ST14, STAT1, STAU1, STAU2, STEAP2, STEEP1, STIP1, STK24, STK3, STK39, STMN1, STMN3, STRAP, STRBP, STRN3, STRN4, STUB1, STXBP2, SUB1, SUGT1, SUMO2, SUOX, SUPT16H, SUPT4H1, SUPT5H, SUPT6H, SUPV3L1, SURF2, SURF6, SYNCRIP, TACC2, TAF15, TAGLN2, TALDO1, TARBP2, TARDBP, TARS1, TBC1D23, TBC1D4, TBC1D9B, TBCA, TBCB, TBCD, TBK1, TBL2, TBL3, TCEA1, TCERG1, TCF25, TCOF1, TCP1, TCP11L1, TDP2, TEAD1, TENT4B, TERF2IP, TES, TFAM, TFB1M, TFCP2, TFG, TFRC, TGM2, THG1L, THNSL1, THOP1, THRAP3, THUMPD1, THUMPD3, THYN1, TIAL1, TIFA, TIMELESS, TIMM21, TIMM44, TIMM50, TIPIN, TIPRL, TJP1, TJP2, TJP3, TKT, TLN1, TMA16, TMED10, TMED2, TMED4, TMED7, TMED9, TMEM154, TMEM160, TMOD3, TMPO, TNFRSF10B, TNFRSF6B, TNPO1, TOLLIP, TOMM34, TOP1, TOP2B, TOR1AIP1, TPI1, TPM2, TPM3, TPM4, TPR, TPT1, TRA2A, TRA2B, TRAFD1, TRAP1, TRIM25, TRIM26, TRIM28, TRIM38, TRIM41, TRIM56, TRIOBP, TRIP10, TRIP12, TRIP13, TRIP4, TRIP6, TRIR, TRMT1, TRMT10A, TRMT10C, TRMT112, TRMT1L, TRMU, TRNAU1AP, TRNT1, TRUB2, TSC22D1, TSEN34, TSFM, TSG101, TSLIG3A, TSLIG3B, TSN, TSNAX, TSR1, TSSC4, TST, TTC27, TTC4, TTC5, TTLL12, TUBA1B, TUBA1C, TUBA4A, TUBB, TUBB1, TUBB2A, TUBB2B, TUBB3, TUBB4A, TUBB4B, TUBB6, TUBB8, TUBG1, TUFM, TUT7, TWF1, TWF2, TXN, TXNDC12, TXNDC5, TXNL1, TXNRD1, U2AF1, U2AF2, U2SURP, UBA1, UBA2, UBA3, UBA6, UBAC1, UBAP2L, UBASH3B, UBE2D3, UBE2H, UBE2I, UBE2K, UBE2L3, UBE2M, UBE2N, UBE2R2, UBE2V1, UBE2Z, UBE3A, UBE3C, UBE4A, UBLCP1, UBQLN1, UBQLN4, UBR2, UBTF, UBXN1, UBXN6, UBXN7, UCHL5, UFD1, UFL1, UGDH, UGGT1, UHRF1, UHRF2, UNC45A, UPF1, UQCC3, UQCR10, UQCRB, UQCRC1, UQCRC2, UQCRFS1, UQCRH, UQCRQ, URGCP, USO1, USP10, USP11, USP13, USP14, USP15, USP24, USP25, USP39, USP40, USP47, USP5, USP7, USP9X, UTP18, UTP23, UTP25, UTP3, UXS1, VANGL1, VAPA, VARS1, VARS2, VASP, VBP1, VCF1, VCL, VCP, VDAC2, VGF, VIRMA, VPS26A, VPS29, VPS35, VPS4A, VTA1, VWA8, WAPL, WARS1, WASF1, WASF2, WBP11, WBP4, WDR1, WDR12, WDR3, WDR33, WDR36, WDR55, WDR6, WDR70, WDR74, WDR77, WDR82, WDR89, WRAP53, WRN, WRNIP1, WTAP, XAB2, XIAP, XPC, XPO1, XPO5, XRCC4, XRCC5, XRCC6, XRN2, YAP1, YARS1, YARS2, YBEY, YBX1, YBX3, YLPM1, YTHDC1, YTHDC2, YTHDF2, YTHDF3, YWHAB, YWHAE, YWHAG, YWHAH, YWHAQ, YWHAZ, YY1, ZBTB10, ZBTB11, ZBTB14, ZBTB21, ZBTB43, ZBTB7A, ZBTB7B, ZC2HC1A, ZC3H15, ZC3H18, ZC3H4, ZC3H8, ZC3HAV1, ZCRB1, ZFP36L1, ZFP91, ZFR, ZFYVE19, ZGPAT, ZKSCAN1, ZNF16, ZNF207, ZNF22, ZNF24, ZNF280C, ZNF326, ZNF428, ZNF48, ZNF511, ZNF574, ZNF579, ZNF622, ZNF668, ZNF672, ZNF768, ZNF771, ZNF787, ZNFX1, ZNG1B, ZNRD2, ZPR1, ZRANB2, ZSCAN31, ZYX
Column: NIHMS2194827-supplement-Data_S2.xlsx-11_PSMB4_inSituXL_vs_WT_inSituX-gene_names

Genes (19): ADRM1, PSMC1, PSMC2, PSMC3, PSMC4, PSMC5, PSMC6, PSMD1, PSMD11, PSMD12, PSMD13, PSMD14, PSMD2, PSMD3, PSMD4, PSMD6, PSMD7, PSMD8, SEM1
Column: NIHMS2194827-supplement-Data_S5.xlsx-Table1_Proteins_for_predictions-Unnamed_3

Genes (11): PITHD1, PSMD5, PSME4, RAD23A, RAD23B, TXNL1, UBE3C, UBQLN4, UCHL5, USP14, ZFAND3
Column: NIHMS2194827-supplement-Data_S5.xlsx-Table1_Proteins_for_predictions-Unnamed_8

Genes (12): PITHD1, PSMD5, PSMD9, PSME4, RAD23A, RAD23B, TXNL1, UBE3C, UBQLN4, UCHL5, USP14, ZFAND3
Column: NIHMS2194827-supplement-Data_S5.xlsx-Table1_Proteins_for_predictions-Unnamed_9; NIHMS2194827-supplement-Data_S5.xlsx-Table2_AF_pair_predictions-Gene_Name_2

Genes (13): ADRM1, PSMD1, PSMD11, PSMD12, PSMD13, PSMD14, PSMD2, PSMD3, PSMD4, PSMD6, PSMD7, PSMD8, SEM1
Column: NIHMS2194827-supplement-Data_S5.xlsx-Table2_AF_pair_predictions-Gene_Name_1

Genes (207): ABCE1, ACLY, ACSL3, ACTC1, ACTG1, ACTN1, ACTN4, ADH5, AHCY, AIMP1, AKIRIN2, ALDH18A1, ALDOA, ALDOC, ANXA1, ANXA2, ANXA3, ANXA5, ANXA6, AP2A1, API5, APMAP, ASNS, ASPH, ATP5PO, ATP6V0A1, BCCIP, BTF3, BUB3, C6orf58, CALM1, CALR, CAND1, CAP1, CAPG, CCT2, CCT3, CCT4, CCT5, CCT6A, CCT7, CCT8, CD44, CDC37, CNPY2, COPA, COPB1, COPG1, COPS4, COTL1, DDX17, DDX21, DHX9, DLD, DNAJB1, EEF1A1, EEF1B2, EEF1G, EEF2, EIF3A, EIF3B, EIF3M, ERP29, ETFA, ETFB, FAS, FKBP4, FLNA, FLNB, FSCN1, FUBP1, FXR1, GCN1, GFPT1, GSTO1, HADHA, HADHB, HK1, HNRNPA3, HNRNPC, HNRNPD, HNRNPK, HNRNPL, HNRNPM, HNRNPU, HSPA8, HSPA9, HSPB1, HUWE1, HYOU1, IDE, IMPA1, IPO5, KHSRP, KRT19, KRT8, LDHA, LDHB, MCCC2, MCM2, MCM3, MCM5, MTAP, MTREX, MVP, MYH9, MYL6, MYOF, NAA10, NAA15, NAA50, NASP, NME1, NME2, NONO, NPM1, NPM3, OAT, OTUB1, P4HB, PA2G4, PABPC1, PABPC4, PARK7, PARP1, PCBP2, PCCA, PCNA, PDCD6IP, PDIA3, PDIA4, PDIA6, PGK1, PHB2, PITHD1, PMPCB, PPIA, PPIB, PRDX1, PRDX6, PRKDC, PRMT1, PSMD4, PSMD5, PSME1, PSME2, PSME3, PSME4, PUF60, PYGB, RAB7A, RACK1, RAD23B, RAN, RCC1, RFC2, RGS11, RO60, RPL14, RPN1, RPN2, RRBP1, RTN4, S100A6, SCFD1, SFPQ, SMARCA5, SPAG1, SRP14, SRP72, SSRP1, STIP1, SYNC, TCIRG1, TCP1, TES, TFRC, THOP1, TKT, TLN1, TPM4, TPT1, TRAP1, TUFM, TWF2, TXNL1, UBE2N, UBE3A, UBE3C, UBLCP1, UBQLN4, UBR4, UCHL5, UQCRC1, UQCRC2, UQCRH, USP14, VAPA, VBP1, VCL, VDAC1, VDAC2, WDR1, XRCC5, XRCC6, ZFAND3, ZMPSTE24
Column: NIHMS2194827-supplement-Data_S3.xlsx-Total_Unique_Link_RPN1andRPN11-Protein1_name_used_in_study

Paper: PMC13580404 (part 5 of 5)
